Paper: PMC6224406
Source: Rummagene, which extracts columns of genes from supplementary tables. Genes are given as human symbols even where the study used another organism, and not in the table's order.

Column: 41375_2018_103_MOESM3_ESM.xlsx-Table_1-Table_1_Summary_of_novel_findings
Caption: IA9 release [7]. The median age of patients at diagnosis was 64 years (range 3**1**)  Dataset 1
Genes (5): PRDM1, CCND2, FBXW7, MAP3K14, CD96

Column: 41375_2018_103_MOESM3_ESM.xlsx-Table_1-Unnamed_1
Caption: IA9 release [7]. The median age of patients at diagnosis was 64 years (range 3**1**)  Dataset 1
Genes (9): BAX, PABPC1, SGPP1, LEMD2, FTL, RPN1, RPS3A, H4C8, SAXO2

Column: 41375_2018_103_MOESM3_ESM.xlsx-Table_1-Unnamed_3
Caption: IA9 release [7]. The median age of patients at diagnosis was 64 years (range 3**1**)  Dataset 1
Genes (7): CALCB, ST6GAL1, PAX5, HOXB3, ATP13A2, COBLL1, TPRG1

Column: 41375_2018_103_MOESM3_ESM.xlsx-Supp3-Unnamed_3
Caption: IA9 release [7]. The median age of patients at diagnosis was 64 years (range 3**1**)  Dataset 1
Genes (164): CYP2R1, RALGPS2, ST6GAL1, IMMP2L, ERI1, ALDH16A1, TOR3A, EIF2D, SAP30L, ATP13A2, SCN1B, HAMP, DUSP22, HMGB2, JRKL, GRK5, ARL4A, COBLL1, INSIG1, ESYT2, EIF3G, PTPRS, VSIG10L, ARPC3, CEACAM18, GALNT10, FAM177A1, PAX5, SEC23IP, PIM3, TESK2, SFXN4, SECISBP2, OR4K2, USF2, HPN, CRELD2, BLOC1S6, BEAN1, PPP2R3C, LPP, CKS2, TCTN1, PSMA1, INPP5F, SEC61G, TIAL1, NIFK, PRORP, IRF2, IL19, SH3PXD2A, ZNF692, SMU1, TMEM131, DNAJB9, MAPKAPK2, PAXIP1, CCDC82, OR2T1, TMEM39A, ALG12, ENDOD1, CD22, FDX1, ATP13A1, TPRG1, CMIP, ADAMTS6, PNMA1, FFAR1, PSTPIP1, CARHSP1, RPIA, SIGLEC8, TSN, CBFA2T3, MFHAS1, VTA1, HES1, LSR, MAG, VWA3B, CHMP5, COPS8, PDE3B, KRCC1, KRTAP17-1, SFR1, PKD1L1, CCND2, MESP1, EIF3A, NGRN, ROPN1L, ANAPC7, FAM187B, IL10, AVPI1, PIEZO1, BCL6, FAM81A, MCMBP, TIMM10, PIH1D1, IL20, PXDN, ZCCHC7, EIF4A2, HOXB3, PNPLA8, AJUBA, BTG1, SIGLEC10, PRDX3, DYRK3, FOXP1, HOXB8, IKBKE, B4GALT1, POGLUT1, ANGPTL1, TSPAN3, CFL2, SCAPER, SPINK4, CALCB, FXYD3, GSTO2, OR2T11, SNX6, IGLL5, HAND1, GFY, KRTAP29-1, RPL39L, SQOR, IFNAR1, THAP5, COXFA4L3, MKLN1, PTH2, CWC15, KASH5, RFTN1, EAPP, SCRG1, MYO1E, ACP6, BCL9, FLT3LG, TIGD3, BAG1, SLC5A9, MMP14, NFX1, MMRN1, GJA5, SLC17A7, TRIO, KDM4D, CD2AP, ADIPOQ, PSMA6

Column: 41375_2018_103_MOESM3_ESM.xlsx-Supp5-Unnamed_3
Caption: IA9 release [7]. The median age of patients at diagnosis was 64 years (range 3**1**)  Dataset 1
Genes (6): CALCB, HOXB3, ST6GAL1, ATP13A2, COBLL1, PAX5

Column: 41375_2018_103_MOESM3_ESM.xlsx-Supp8-Unnamed_2
Caption: IA9 release [7]. The median age of patients at diagnosis was 64 years (range 3**1**)  Dataset 1
Genes (7): TEX22, SP110, KDM3B, RAB36, PACS2, PLD4, MYC

Column: 41375_2018_103_MOESM3_ESM.xlsx-Supp10-Unnamed_1; 41375_2018_103_MOESM3_ESM.xlsx-Supp13-Unnamed_1
Caption: IA9 release [7]. The median age of patients at diagnosis was 64 years (range 3**1**)  Dataset 1
Genes (48): RB1, BRAF, MYH2, ATR, NRAS, TNFSF12, ZNF208, BAX, FTL, FGFR3, LEMD2, TRAF2, SAMHD1, H4C8, RPL10, RPS3A, PABPC1, DNAH5, BMP2K, ATM, SGPP1, EGR1, H1-4, FCF1, TGDS, PTH2, SAXO2, CCND1, CYLD, CELA1, RASA2, PTPN11, TRAF3, OR9G1, SP140, ACTG1, DIS3, IRF4, FBXO4, TENT5C, PRKD2, TP53, RPN1, PRDM1, MAX, KRAS, LTB, OR5M1

Column: 41375_2018_103_MOESM3_ESM.xlsx-Supp11-Unnamed_1
Caption: IA9 release [7]. The median age of patients at diagnosis was 64 years (range 3**1**)  Dataset 1
Genes (31): OR9G1, TNFSF12, BAX, TGDS, CYLD, NRAS, OR5M1, ZNF208, PTH2, MAX, TP53, SAMHD1, DIS3, CELA1, FCF1, RPS3A, TRAF3, FBXO4, DNAH5, H1-4, PRKD2, BRAF, KRAS, RB1, RASA2, PTPN11, RPL10, MYH2, SP140, BMP2K, FTL

Column: 41375_2018_103_MOESM3_ESM.xlsx-Supp14-Unnamed_1
Caption: IA9 release [7]. The median age of patients at diagnosis was 64 years (range 3**1**)  Dataset 1
Genes (13): RPS3A, PRKD2, NRAS, RPL10, KRAS, H1-4, TRAF3, DIS3, OR9G1, BRAF, RASA2, TP53, MAX
